Paper: PMC9012910
Source: Rummagene, which extracts columns of genes from supplementary tables. Genes are given as human symbols even where the study used another organism, and not in the table's order.

Column: 702_2022_Article_2499.nxml--Gene
Caption: Despite the fact that numerous COVID-**1**  The other early- and late-onset Alzheimer’s disease genesABI3ADAM10CASS4CD2APCELF1CLU/APOJCR1EPHA1FERMT2HLA-clusterINPP5DMEF2CNOTCH3NME8PICALMPILRAPLD3PLGC2PSEN1/2PRNPPTK2BSLC24A4/RIN3SORL1TREM2UNC5CZCWPW1
Genes (21): INPP5D, NME8, NOTCH3, CR1, PTK2B, FERMT2, CELF1, CD2AP, TREM2, EPHA1, ADAM10, MEF2C, CASS4, ABI3, ZCWPW1, PICALM, PILRA, SORL1, PRNP, PLD3, UNC5C
